Gene lists read by software from the paper's tables and supplementary files (Rummagene). Names were converted to human gene symbols, whatever the organism studied; row order is not kept.

Genes (5): NSUN3, NAPG, AGK, LZIC, EPHA6
Column: 12711_2021_Article_608.nxml--Candidate_gene
Caption: Detailed information on SNPs significantly associated with the feed efficiency traits is in Table **6**  Information on SNPs associated with feed efficiency traitsNSUN3EPHA6NAPGLZICAGK

Genes (6): UBB, EPHA6, RPL32, NSUN3, AGK, GAPDH
Column: 12711_2021_608_MOESM4_ESM.docx-0-Gene_name
Caption: Flex Real-time detection system (Applied Biosystems, Foster City, CA). Specific primers [see Additional file **4**]  Additional file 4: Table S4. Primer sequences for qPCR analysis

Genes (5): MSH5, GPANK1, C6orf47, CLIC1, BAG6
Column: 12711_2021_608_MOESM1_ESM.docx-0-Generationa
Caption: male and female selection candidates for generations 2 to 7 are in Additional file **1**  Additional file 1: Table S1. Statistics of selection pressure for males and females

Paper: PMC7866652
